Paper: PMC8663926
Gene lists read by software from the paper's tables and supplementary files (Rummagene). Names were converted to human gene symbols, whatever the organism studied; row order is not kept.

Column: main.nxml--Unnamed_0
Caption: by Nrf2/Keap1 signaling and potentialyinvolved in the DDIs of anticancer drugs are summarized in **Table 1**  Drug-metabolizing enzymes and cytoprotective genes regulated by Nrf2/keap1 signaling [references 11, 16, 21–24, 35]Phase I metabolism: oxidation, reduction and hydrolysisCBR1mEHALDH1A1ALDH3A1AKR1B1AKR1C1AKR1B10Phase II metabolism: drug conjugationGSTA1,2,3,5GSTM1,2,3GSTP1γGCSMGST1UGT1A1UGT2B7SULT1A1ABCB1ABCC2,3,6ABCG2OATP2BCytoprotective: antioxidantGCLCGCLMGPX2GPX4GSR1TXNRD1
Genes (18): ABCB1, ABCG2, AKR1B1, AKR1B10, AKR1C1, ALDH1A1, ALDH3A1, CBR1, GCLC, GCLM, GPX2, GPX4, GSTP1, MGST1, SULT1A1, TXNRD1, UGT1A1, UGT2B7
